Source: Rummagene, which extracts columns of genes from supplementary tables. Genes are given as human symbols even where the study used another organism, and not in the table's order.

Genes (2492): AAMP, AARS1, AARS2, AASDHPPT, ABCB6, ABCC1, ABCE1, ABCF1, ABCF2, ABHD10, ABHD14B, ABI1, ABRAXAS2, ACACA, ACACB, ACAD8, ACAD9, ACADM, ACADSB, ACADVL, ACAP1, ACAT1, ACIN1, ACLY, ACO2, ACOT7, ACOT9, ACP1, ACSF3, ACSL3, ACSL4, ACTA2, ACTB, ACTG1, ACTL6A, ACTN1, ACTN4, ACTR10, ACTR1A, ACTR2, ACTR3, ADAM15, ADAR, ADH5, ADIRF, ADNP, ADRM1, ADSL, AFG2A, AFG3L2, AHCY, AHCYL1, AHNAK, AHNAK2, AHSA1, AIFM1, AIFM2, AIMP1, AIMP2, AIP, AK2, AKAP1, AKAP12, AKAP8, AKAP8L, AKIRIN1, AKIRIN2, AKT1, ALB, ALDH16A1, ALDH18A1, ALDH1A3, ALDH1B1, ALDH2, ALDH7A1, ALDOA, ALDOC, ALG1, ALKBH5, ALYREF, AMFR, ANAPC1, ANAPC4, ANAPC7, ANKFY1, ANKHD1, ANKRD10, ANKRD17, ANKRD28, ANKRD50, ANKZF1, ANLN, ANP32A, ANP32B, ANP32E, ANXA1, ANXA11, ANXA2, ANXA3, ANXA4, ANXA5, ANXA6, ANXA7, AP1G1, AP1M1, AP2A2, AP2B1, AP2M1, AP2S1, AP3B1, AP3D1, AP3M1, AP3S1, APBA3, APEH, APEX1, API5, APLP2, APOBEC3C, APP, AQR, ARCN1, AREG, ARF3, ARF4, ARF5, ARFGAP1, ARFGAP2, ARFGAP3, ARFGEF2, ARFIP2, ARGLU1, ARHGAP1, ARHGAP12, ARHGAP18, ARHGAP29, ARHGAP8, ARHGDIA, ARHGEF1, ARHGEF12, ARHGEF2, ARHGEF5, ARHGEF7, ARID1A, ARL1, ARL3, ARL6IP4, ARMC8, ARPC1B, ARPC2, ARPC3, ARPC4, ASCC1, ASCC2, ASCC3, ASMTL, ASNS, ASPH, ATAD3A, ATAD3B, ATG3, ATG9A, ATP1A1, ATP1A2, ATP2A2, ATP5F1A, ATP5F1B, ATP5F1C, ATP5F1D, ATP5F1E, ATP5IF1, ATP5ME, ATP5MF, ATP5MG, ATP5PB, ATP6V1A, ATP6V1C1, ATP6V1E1, ATP6V1G1, ATP6V1H, ATXN2, ATXN2L, AURKAIP1, AURKB, B3GAT3, BABAM1, BAG1, BAG2, BAG3, BAG4, BAG6, BAIAP2, BAIAP2L1, BAP1, BAZ1A, BAZ1B, BCAP31, BCAS2, BCCIP, BCKDHA, BCL10, BCLAF1, BCS1L, BICD2, BIRC6, BLOC1S2, BLVRB, BMS1, BNIP1, BOLA2, BOP1, BRAT1, BRCC3, BRD4, BRD8, BSDC1, BSG, BTF3, BUB1, BUB1B, BUB3, BUD31, BYSL, BZW1, BZW2, C11orf98, C19orf33, C1QBP, C1orf35, C8orf33, CACYBP, CAD, CALCOCO2, CALD1, CALM1, CALR, CALU, CAMK2D, CAMK2G, CAMKMT, CAND1, CANX, CAP1, CAPN1, CAPN2, CAPNS1, CAPRIN1, CAPZA1, CAPZB, CARM1, CARS1, CAST, CAV1, CBX3, CC2D1A, CCAR1, CCAR2, CCDC124, CCDC137, CCDC191, CCDC47, CCDC50, CCDC51, CCDC6, CCDC85C, CCDC9, CCDC92, CCNDBP1, CCNT1, CCT2, CCT3, CCT4, CCT5, CCT6A, CCT7, CCT8, CD2BP2, CD44, CDC23, CDC26, CDC27, CDC37, CDC40, CDC42, CDC5L, CDC73, CDCP1, CDIPT, CDK1, CDK11B, CDK12, CDK2AP1, CDK5RAP1, CDKAL1, CDKN2AIP, CDV3, CELF1, CEP131, CEP170, CETN2, CFAP20, CFL1, CFL2, CHAF1B, CHCHD3, CHD4, CHEK1, CHERP, CHMP1A, CHMP2A, CHMP2B, CHMP4B, CHMP5, CHORDC1, CHP1, CHPF, CHSY1, CHUK, CIAO1, CIAO2B, CIAPIN1, CIB2, CIP2A, CIRBP, CISD3, CIZ1, CKAP4, CKAP5, CKB, CLASRP, CLIC1, CLINT1, CLIP1, CLIP2, CLN6, CLPB, CLPP, CLPX, CLTA, CLTB, CLTC, CLU, CLUH, CLYBL, CMBL, CNBP, CNDP2, CNN2, CNN3, CNOT1, CNOT10, CNOT11, CNOT12, CNOT2, CNOT9, CNP, CNPY2, COG3, COG4, COG5, COLGALT1, COMMD9, COPA, COPB1, COPB2, COPE, COPG1, COPG2, COPS2, COPS3, COPS4, COPS5, COPS6, COPS7A, COPS7B, COPS8, COPZ1, COQ8A, COQ8B, CORO1B, CORO1C, COTL1, COX4I1, COX5A, COX6C, COXFA4, CPD, CPNE1, CPNE3, CPNE7, CPOX, CPSF1, CPSF3, CPSF6, CPT1A, CPT2, CRABP2, CREB1, CRIP1, CRKL, CRTAP, CS, CSDE1, CSE1L, CSK, CSNK1A1, CSNK1D, CSNK2A1, CSNK2B, CSPG4, CSRP1, CSTB, CSTF1, CSTF2, CSTF3, CTBP1, CTBP2, CTDP1, CTNNA1, CTNNB1, CTNNBL1, CTNND1, CTPS1, CTR9, CTSZ, CTTN, CTU1, CTU2, CUL1, CUL2, CUL3, CUL4A, CUL4B, CYB5B, CYB5R3, CYBA, CYC1, CYFIP1, CYP24A1, CYRIB, DAP3, DARS1, DARS2, DAZAP1, DBN1, DBNL, DBR1, DBT, DCAF1, DCAF13, DCAF7, DCAF8, DCD, DCK, DCP1A, DCTN1, DCTN2, DCTN3, DCTN4, DCTPP1, DCUN1D1, DCUN1D5, DCXR, DDB1, DDI2, DDOST, DDRGK1, DDX1, DDX17, DDX18, DDX20, DDX21, DDX23, DDX24, DDX28, DDX39A, DDX39B, DDX3X, DDX42, DDX46, DDX47, DDX5, DDX52, DDX54, DDX56, DDX6, DECR1, DEK, DENR, DERA, DERL1, DFFA, DGLUCY, DHCR7, DHX15, DHX16, DHX29, DHX30, DHX33, DHX36, DHX9, DIAPH1, DIAPH3, DIDO1, DIMT1, DIS3, DKC1, DLAT, DLD, DLG1, DLST, DMAC2, DNAAF5, DNAI7, DNAJA1, DNAJA2, DNAJA3, DNAJB1, DNAJB11, DNAJB12, DNAJB2, DNAJB4, DNAJB6, DNAJC10, DNAJC2, DNAJC21, DNAJC30, DNAJC7, DNAJC8, DNAJC9, DNM1L, DNMBP, DNMT1, DOCK5, DOCK7, DONSON, DPM1, DPY30, DPYSL2, DRAP1, DRG1, DRG2, DSG1, DSP, DST, DSTN, DUT, DVL1, DVL2, DYNC1H1, DYNC1I2, DYNC1LI1, DYNC1LI2, DYNLL1, DYNLRB1, DYNLT1, E2F4, EARS2, EBNA1BP2, ECH1, ECHDC1, ECHS1, ECI1, ECPAS, EDC3, EDC4, EDF1, EDRF1, EEA1, EED, EEF1A1, EEF1A2, EEF1B2, EEF1D, EEF1E1, EEF1G, EEF2, EFTUD2, EGFL7, EHD2, EHD4, EIF1AD, EIF1AY, EIF2A, EIF2AK2, EIF2B4, EIF2D, EIF2S1, EIF2S2, EIF2S3, EIF3A, EIF3B, EIF3C, EIF3D, EIF3E, EIF3F, EIF3G, EIF3H, EIF3I, EIF3J, EIF3K, EIF3L, EIF3M, EIF4A1, EIF4A2, EIF4A3, EIF4B, EIF4E, EIF4E2, EIF4EBP1, EIF4ENIF1, EIF4G1, EIF4G2, EIF4H, EIF5, EIF5A, EIF5B, EIF6, EIPR1, ELAC2, ELAVL1, ELMO2, ELOB, ELOC, ELOVL1, ELP1, ELP2, ELP3, ELP4, EMD, EMG1, EML2, EML3, EML4, ENAH, ENDOD1, ENO1, EPB41L2, EPCAM, EPHA2, EPPK1, EPRS1, EPS15, EPS15L1, EPS8, EPS8L2, ERAL1, ERBIN, ERC1, ERCC2, ERCC3, ERCC6L, ERF, ERH, ERI3, ERLIN1, ERLIN2, ERO1A, ERP29, ERP44, ESD, ESRP1, ESRP2, ESYT1, ETF1, ETFA, ETFB, ETHE1, EWSR1, EXOC1, EXOC3, EXOC4, EXOC5, EXOC8, EXOSC1, EXOSC10, EXOSC2, EXOSC3, EXOSC4, EXOSC5, EXOSC6, EXOSC7, EXOSC8, EXOSC9, EZR, F2RL1, FABP5, FAF1, FAF2, FAM120A, FAM133B, FAM50A, FAM91A1, FANCD2, FARSA, FARSB, FASN, FASTKD2, FASTKD4, FASTKD5, FAT1, FAU, FBL, FBXO22, FBXO7, FDPS, FDXR, FEN1, FGFR1OP2, FH, FHOD1, FKBP1A, FKBP4, FKBP5, FKBP8, FKBP9, FLAD1, FLG2, FLII, FLNA, FLNB, FLNC, FLYWCH2, FMC1, FN3KRP, FNBP1L, FOXK1, FOXK2, FOXRED1, FRAS1, FRG1, FSCN1, FUBP1, FUBP3, FUS, FXR1, FXR2, FYCO1, G3BP1, G3BP2, G6PD, GADD45GIP1, GAK, GANAB, GAPDH, GAPVD1, GARS1, GART, GATAD2A, GATAD2B, GATB, GATC, GBE1, GCAT, GCLM, GCN1, GDI2, GEMIN2, GEMIN4, GEMIN5, GEMIN6, GET3, GET4, GFM1, GFPT1, GID8, GIGYF2, GIPC1, GIT1, GLG1, GLRX, GLRX3, GLRX5, GLS, GLUD1, GLUL, GMPS, GNAS, GNB2, GNL2, GNL3, GNPTAB, GOLGA1, GOLGA2, GOLGA3, GOLGB1, GOLIM4, GOLM1, GOLPH3, GOPC, GORASP2, GOT1, GPATCH4, GPC1, GPD2, GPHN, GPI, GPKOW, GPN1, GPR162, GPS1, GRB2, GRIPAP1, GRPEL1, GRPEL2, GRSF1, GRWD1, GSN, GSPT1, GSR, GSTK1, GSTO1, GSTP1, GTF2E1, GTF2F1, GTF2F2, GTF2I, GTF3C1, GTF3C2, GTF3C3, GTF3C4, GTF3C5, GTPBP10, GTPBP3, GTPBP4, GTPBP6, GTSF1, GUF1, H1-0, H1-2, H1-4, H2AC11, H2BC11, H2BC13, H3-3A, H4C1, HACD2, HACL2, HADHA, HADHB, HARS1, HARS2, HAT1, HAUS1, HAUS4, HAX1, HCFC1, HDAC1, HDAC2, HDGF, HDGFL2, HDHD5, HDLBP, HEATR1, HECTD1, HELLS, HERC2, HERC4, HEXIM1, HGH1, HGS, HIBCH, HIF1AN, HIGD1A, HIP1, HIP1R, HK2, HLA-A, HLA-B, HLA-C, HLCS, HLTF, HM13, HMGA1, HMGB1, HMGB2, HMGCL, HMGCR, HMGN1, HMGN2, HMMR, HNRNPA0, HNRNPA1, HNRNPA2B1, HNRNPA3, HNRNPAB, HNRNPC, HNRNPD, HNRNPDL, HNRNPF, HNRNPH1, HNRNPH2, HNRNPH3, HNRNPK, HNRNPL, HNRNPM, HNRNPR, HNRNPU, HNRNPUL1, HNRNPUL2, HOMER3, HOOK2, HOOK3, HP1BP3, HPF1, HRNR, HSD17B10, HSD17B4, HSDL2, HSF1, HSP90AA1, HSP90AB1, HSP90B1, HSPA12A, HSPA14, HSPA1A, HSPA4, HSPA4L, HSPA5, HSPA8, HSPA9, HSPB1, HSPB8, HSPBP1, HSPD1, HSPE1, HSPG2, HSPH1, HTATSF1, HUWE1, HYOU1, HYPK, IARS1, IARS2, IDE, IDH1, IDH2, IDH3A, IDH3B, IDH3G, IFIT5, IGBP1, IGF2BP2, IGF2BP3, IGF2R, IK, IKBKG, IL18, ILF2, ILF3, ILK, ILKAP, IMMT, IMPACT, IMPDH2, INF2, INHBA, INPP5F, INPP5K, INTS1, INTS11, INTS3, IPO11, IPO4, IPO5, IPO7, IPO9, IQGAP1, ISCU, ISG15, IST1, ISYNA1, ITGB1, ITGB4, ITM2B, ITPR3, ITPRID2, IVD, JAGN1, JPT1, JPT2, JUNB, JUP, KANK2, KARS1, KCMF1, KCTD5, KDM3B, KEAP1, KHDC4, KHDRBS1, KHSRP, KIAA1671, KIF11, KIF14, KIF1B, KIF1C, KIF2A, KIF2C, KIF3B, KIF4A, KIF5B, KLC1, KLC2, KLC4, KLF16, KLHL26, KLHL33, KNL1, KNSTRN, KPNA2, KPNA3, KPNA4, KPNA5, KPNB1, KPRP, KRR1, KRT1, KRT10, KRT14, KRT16, KRT17, KRT18, KRT19, KRT2, KRT5, KRT6A, KRT6B, KRT8, KRT9, KTN1, L2HGDH, LAD1, LAMB4, LAMTOR1, LANCL1, LAP3, LARP4, LARP4B, LARS1, LARS2, LASP1, LDHA, LDHB, LETM1, LGALS1, LGALS3BP, LIAS, LIMS1, LMAN1, LMNA, LMNB1, LONP1, LPCAT1, LPP, LRBA, LRCH3, LRPPRC, LRRC47, LRRC59, LRRFIP1, LRSAM1, LSM12, LSM14A, LSM8, LSR, LUC7L2, LUC7L3, LUZP1, LYAR, LYPLAL1, LYRM2, MACF1, MACO1, MACROD1, MAD2L1, MAEA, MAGEB2, MAGED1, MAGED2, MAGT1, MAIP1, MALT1, MAP2K3, MAP3K7, MAP4, MAP4K4, MAP7, MAP7D1, MAPK1, MAPK3, MAPKAPK3, MAPRE1, MAPRE2, MARCKSL1, MARS1, MAT2A, MAT2B, MATR3, MBD3, MBNL1, MCAT, MCCC1, MCCC2, MCM2, MCM3, MCM4, MCM5, MCM6, MCM7, MCMBP, MCRIP2, MDC1, MDH1, MDH2, MDK, MDN1, ME1, ME2, MED12, MED14, MED16, MED17, MED22, MED23, MED4, MED6, METAP1, METAP2, METTL15, MFAP1, MFAP2, MFN2, MGME1, MGST1, MIA2, MIA3, MICU3, MID1IP1, MIDN, MIF, MIPEP, MISP, MKI67, MKLN1, MKRN2, MLF2, MLST8, MMS19, MMUT, MOB4, MON2, MORF4L1, MORF4L2, MOV10, MRFAP1, MRGBP, MRM2, MRM3, MRPL1, MRPL10, MRPL11, MRPL12, MRPL13, MRPL14, MRPL15, MRPL16, MRPL17, MRPL18, MRPL19, MRPL2, MRPL20, MRPL22, MRPL23, MRPL24, MRPL27, MRPL28, MRPL3, MRPL30, MRPL34, MRPL37, MRPL38, MRPL39, MRPL40, MRPL41, MRPL43, MRPL44, MRPL45, MRPL46, MRPL47, MRPL48, MRPL49, MRPL50, MRPL53, MRPL54, MRPL57, MRPL58, MRPS10, MRPS12, MRPS14, MRPS15, MRPS16, MRPS17, MRPS18A, MRPS18B, MRPS18C, MRPS2, MRPS21, MRPS22, MRPS23, MRPS24, MRPS25, MRPS26, MRPS27, MRPS28, MRPS30, MRPS31, MRPS33, MRPS34, MRPS35, MRPS5, MRPS6, MRPS7, MRPS9, MRRF, MRTFB, MRTO4, MSH2, MSH6, MSI2, MSN, MSTO1, MT-CO2, MT2A, MTA1, MTA2, MTAP, MTCH2, MTDH, MTERF4, MTHFD1, MTHFD1L, MTHFD2, MTIF2, MTMR1, MTMR6, MTMR9, MTO1, MTOR, MTPAP, MTPN, MTREX, MVP, MYBBP1A, MYCBP2, MYH10, MYH14, MYH9, MYL12B, MYL6, MYL6B, MYO18A, MYO19, MYO1B, MYO1C, MYO5C, MYO9B, MYOF, MYOZ3, N4BP1, NAA10, NAA15, NAA25, NAA30, NAA35, NAA50, NACA, NAE1, NAF1, NAGK, NAMPT, NAP1L1, NAP1L4, NAPA, NAPG, NARS1, NARS2, NASP, NAT10, NBAS, NBN, NCAPD2, NCAPG, NCAPH, NCDN, NCKAP1, NCLN, NDC80, NDUFA10, NDUFA13, NDUFA2, NDUFA5, NDUFA6, NDUFA8, NDUFA9, NDUFAB1, NDUFAF1, NDUFAF3, NDUFAF4, NDUFAF7, NDUFB1, NDUFB4, NDUFB5, NDUFS2, NDUFS3, NDUFS4, NDUFS6, NDUFS7, NDUFS8, NDUFV1, NDUFV2, NEDD1, NEDD8, NELFB, NELFCD, NEURL4, NFIC, NFKB2, NFS1, NGLY1, NHERF1, NHLRC2, NHP2, NIBAN2, NIF3L1, NIP7, NIPSNAP1, NIPSNAP2, NLRP2, NMD3, NME1, NME2, NMT1, NOA1, NOB1, NOC3L, NOL11, NOL3, NOLC1, NOM1, NOMO3, NONO, NOP10, NOP2, NOP56, NOP58, NOSIP, NPEPPS, NPLOC4, NPM1, NPM3, NQO1, NR2F2, NRBP1, NSA2, NSF, NSFL1C, NSMCE3, NSUN2, NSUN4, NSUN5, NT5DC1, NT5DC2, NTPCR, NUBP2, NUBPL, NUCB1, NUCKS1, NUCLEOLIN, NUDC, NUDCD1, NUDCD3, NUDT19, NUDT21, NUDT5, NUFIP2, NUMA1, NUP107, NUP133, NUP155, NUP160, NUP188, NUP205, NUP35, NUP37, NUP50, NUP54, NUP62, NUP88, NUP93, NUP98, NXF1, NXN, OAS3, OAT, OBI1, OCIAD1, ODC1, OGA, OGDH, OGFR, OGT, OLA1, OPA1, ORC2, OSBP, OSBPL10, OSBPL8, OSBPL9, OTUB1, OTUD4, OXSR1, P3H1, P4HB, PA2G4, PAAF1, PABPC1, PABPC4, PABPN1, PACS1, PACSIN2, PACSIN3, PADI4, PAF1, PAFAH1B1, PAICS, PAIP2, PAK1IP1, PAK3, PAK4, PALD1, PALLD, PAPOLA, PAPSS1, PARD3, PARK7, PARP1, PARP14, PARP4, PAWR, PAXX, PBDC1, PBK, PC, PCBP1, PCBP2, PCCA, PCCB, PCID2, PCMT1, PCNA, PCNP, PCNT, PCYT1A, PCYT2, PDAP1, PDCD10, PDCD11, PDCD2L, PDCD5, PDCD6, PDCD6IP, PDCL3, PDE12, PDHA1, PDHB, PDHX, PDIA3, PDIA4, PDIA6, PDLIM1, PDLIM5, PDLIM7, PDP1, PDPR, PDS5A, PDXDC1, PEBP1, PEF1, PELO, PES1, PEX14, PFAS, PFDN2, PFDN4, PFDN5, PFDN6, PFKM, PFKP, PFN1, PFN2, PGAM1, PGAM5, PGD, PGK1, PGM3, PHB1, PHB2, PHF23, PHF5A, PHF6, PHGDH, PHLDA2, PHLDB2, PHPT1, PICALM, PIH1D1, PIK3C2A, PIN1, PIN4, PIR, PITHD1, PITPNB, PITRM1, PJA2, PKM, PKN2, PKP3, PLAA, PLCB3, PLEC, PLIN3, PLK1, PLRG1, PLS3, PLXNB2, PMPCA, PMPCB, PNO1, PNPLA2, PNPT1, POLA1, POLA2, POLD1, POLD3, POLDIP2, POLDIP3, POLE, POLE3, POLG, POLG2, POLR1A, POLR1B, POLR1C, POLR1D, POLR1E, POLR1G, POLR2A, POLR2B, POLR2C, POLR2E, POLR2F, POLR2H, POLR2L, POLR3A, POLR3B, POLRMT, POP1, PPA1, PPA2, PPAN, PPAT, PPFIA1, PPFIBP1, PPIA, PPIB, PPID, PPIH, PPIL1, PPIP5K2, PPM1B, PPM1D, PPM1G, PPME1, PPOX, PPP1CA, PPP1CB, PPP1CC, PPP1R10, PPP1R12A, PPP1R18, PPP2CA, PPP2CB, PPP2R1A, PPP2R1B, PPP2R2A, PPP2R5D, PPP3CA, PPP4C, PPP6C, PPP6R1, PPP6R3, PRC1, PRDX1, PRDX2, PRDX3, PRDX4, PRDX5, PRDX6, PREPL, PRIM1, PRIM2, PRKACA, PRKAG1, PRKAR1A, PRKAR2A, PRKCSH, PRKDC, PRMT1, PRMT3, PRMT5, PRORP, PROSER2, PRP4K, PRPF19, PRPF3, PRPF31, PRPF4, PRPF40A, PRPF6, PRPF8, PRPS1, PRPS2, PRPSAP1, PRRC2A, PRRC2C, PRSS3, PSAP, PSAT1, PSIP1, PSMA1, PSMA2, PSMA3, PSMA4, PSMA5, PSMA6, PSMA7, PSMB1, PSMB10, PSMB2, PSMB3, PSMB4, PSMB5, PSMB6, PSMB7, PSMB9, PSMC1, PSMC2, PSMC3, PSMC4, PSMC5, PSMC6, PSMD1, PSMD10, PSMD11, PSMD12, PSMD13, PSMD14, PSMD2, PSMD3, PSMD4, PSMD5, PSMD6, PSMD7, PSMD8, PSMD9, PSME1, PSME2, PSME3, PSME3IP1, PSME4, PSMF1, PSMG1, PSMG2, PSPC1, PTBP1, PTBP3, PTCD1, PTCD2, PTCD3, PTGES3, PTK2, PTK7, PTMA, PTMS, PTOV1, PTPN11, PTPN12, PTPN2, PTPN23, PUF60, PUM1, PUS1, PUS7, PWP1, PWP2, PXN, PYCR1, PYCR2, PYGB, PYGL, QARS1, QDPR, RAB10, RAB11A, RAB11FIP5, RAB13, RAB14, RAB1A, RAB21, RAB5C, RAB6A, RAB7A, RABEP1, RABEP2, RABEPK, RABGGTB, RAC2, RACK1, RAD21, RAD23A, RAD23B, RAD50, RAE1, RALY, RAN, RANBP1, RANBP10, RANBP2, RANBP3, RANBP9, RANGAP1, RAP1A, RAP1GDS1, RAPGEF6, RARS1, RARS2, RAVER1, RBBP4, RBBP7, RBFA, RBM10, RBM12, RBM14, RBM15, RBM22, RBM25, RBM26, RBM28, RBM3, RBM39, RBM47, RBM4B, RBM8A, RBMX, RBX1, RCC2, RCN1, RCN2, RDX, RECQL, RELA, REPS1, RETSAT, REX1BD, RFC1, RFC2, RFC3, RFC4, RFC5, RFWD3, RGPD8, RHBDD2, RHEB, RHOA, RIN1, RIPK2, RMND5A, RNASEH2A, RNASEH2B, RNF114, RNF126, RNF20, RNF213, RNF214, RNF31, RNF40, RNF5, RNH1, RNMT, RNPEP, RNPS1, RO60, ROCK1, ROCK2, RP9, RPA1, RPA2, RPA3, RPAP3, RPL10, RPL10A, RPL11, RPL12, RPL13, RPL13A, RPL14, RPL15, RPL17, RPL18, RPL18A, RPL19, RPL21, RPL22, RPL22L1, RPL23, RPL23A, RPL24, RPL26, RPL27, RPL27A, RPL28, RPL29, RPL3, RPL30, RPL31, RPL32, RPL34, RPL35, RPL35A, RPL36, RPL36A, RPL36AL, RPL37, RPL37A, RPL38, RPL39, RPL4, RPL5, RPL6, RPL7, RPL7A, RPL8, RPL9, RPLP0, RPLP1, RPLP2, RPN1, RPN2, RPP14, RPP30, RPP38, RPS10, RPS11, RPS12, RPS13, RPS14, RPS15, RPS15A, RPS16, RPS17, RPS18, RPS19, RPS2, RPS20, RPS21, RPS23, RPS24, RPS25, RPS26, RPS27, RPS27A, RPS27L, RPS28, RPS29, RPS3, RPS3A, RPS4X, RPS5, RPS6, RPS6KA1, RPS7, RPS8, RPS9, RPSA2, RPTOR, RPUSD3, RPUSD4, RRBP1, RRM1, RRM2, RRM2B, RRP1, RRP12, RRP15, RSAD1, RSF1, RSL1D1, RSU1, RTCB, RTF2, RTKN, RTN3, RTN4, RTN4IP1, RTRAF, RUFY1, RUFY3, RUVBL1, RUVBL2, S100A10, S100A11, S100A16, S100A4, S100A6, SAAL1, SACK1D, SAE1, SAMHD1, SAP18, SAP30BP, SAPCD2, SAR1B, SARNP, SARS1, SARS2, SART1, SART3, SBDS, SCD, SCD5, SCFD1, SCO1, SCO2, SCRIB, SCYL1, SDC1, SDC4, SDCBP, SDF2L1, SDF4, SDHA, SDHAF3, SEC13, SEC16A, SEC22B, SEC23A, SEC23B, SEC23IP, SEC24B, SEC24C, SEC24D, SEC31A, SEC61A1, SEC61B, SEH1L, SELENOK, SELENOM, SELENOO, SELENOS, SEM1, SEPTIN10, SEPTIN11, SEPTIN2, SEPTIN7, SEPTIN8, SEPTIN9, SERBP1, SERPINB5, SERPINH1, SET, SF1, SF3A1, SF3A2, SF3A3, SF3B1, SF3B2, SF3B3, SF3B4, SF3B5, SF3B6, SFN, SFPQ, SFSWAP, SFXN1, SGPP1, SGTA, SH3BGRL3, SH3GL1, SH3GLB2, SHC1, SHMT2, SHROOM3, SHTN1, SIN3A, SIRT1, SKIC8, SKP1, SLC16A1, SLC1A5, SLC25A1, SLC25A11, SLC25A22, SLC25A3, SLC25A48, SLC25A5, SLC25A6, SLC2A1, SLC35E1, SLC38A10, SLC39A10, SLC39A7, SLC3A2, SLC4A1AP, SLC4A2, SLC7A5, SLIRP, SLK, SMAD2, SMAD4, SMAD5, SMAP2, SMARCA4, SMARCA5, SMARCC1, SMARCC2, SMARCD2, SMARCE1, SMC1A, SMC2, SMC3, SMC4, SMG7, SMG8, SMG9, SMN1, SMNDC1, SMS, SMTN, SMU1, SNAP29, SND1, SNRNP200, SNRNP27, SNRNP40, SNRNP70, SNRPA, SNRPA1, SNRPB2, SNRPD1, SNRPD2, SNRPD3, SNRPE, SNRPF, SNU13, SNW1, SNX1, SNX2, SNX27, SNX3, SNX5, SNX6, SNX9, SOD1, SORD, SP1, SPAG5, SPAG9, SPATS2, SPATS2L, SPCS2, SPINT2, SPOUT1, SPR, SPTAN1, SPTBN1, SPTLC1, SPTLC2, SQLE, SQOR, SQSTM1, SRA1, SREBF1, SREK1, SRM, SRP14, SRP19, SRP54, SRP68, SRP72, SRP9, SRPK1, SRPRA, SRRM1, SRRM2, SRRT, SRSF1, SRSF10, SRSF11, SRSF2, SRSF3, SRSF4, SRSF5, SRSF6, SRSF7, SRSF8, SRSF9, SSB, SSBP1, SSR1, SSR4, SSRP1, SSU72, ST13, ST14, STAT1, STAT3, STAU1, STEEP1, STIM1, STIP1, STK24, STK39, STMN1, STOML2, STRAP, STRN3, STRN4, STT3A, STXBP4, SUB1, SUCLA2, SUCLG1, SUCLG2, SUGT1, SUMO1, SUMO2, SUPT16H, SUPT5H, SUPT6H, SUPV3L1, SUZ12, SYAP1, SYMPK, SYNCRIP, TAB2, TACC1, TAF15, TAGLN2, TALDO1, TAMM41, TANC1, TANK, TARDBP, TARS1, TARS2, TBC1D15, TBC1D4, TBCA, TBCB, TBCD, TBK1, TBL1XR1, TCAF1, TCEA1, TCERG1, TCF25, TCF7, TCOF1, TCP1, TCP11L1, TCP11L2, TECR, TEFM, TELO2, TERF2, TES, TEX264, TFAM, TFB1M, TFB2M, TFG, TFRC, TGS1, THG1L, THNSL1, THOC1, THOC2, THOC5, THOC7, THRAP3, THUMPD3, THYN1, TIAL1, TIMCC, TIMM13, TIMM21, TIMM23, TIMM44, TIMM50, TIMM8A, TIMM8B, TIPIN, TJP1, TK1, TKFC, TKT, TLK2, TLN1, TLR9, TMA7, TMCO1, TMED10, TMED2, TMED4, TMED9, TMEM109, TMEM214, TMEM263, TMEM33, TMEM64, TMEM70, TMOD3, TMPO, TMSB10, TMT1B, TMX1, TNFSF9, TNIK, TNPO1, TNPO2, TNPO3, TNRC6B, TOMM34, TOMM40, TOMM70, TOP1, TOP2A, TOP3A, TOR1AIP2, TOR4A, TP53BP1, TPD52, TPD52L2, TPI1, TPM2, TPM3, TPM4, TPP2, TPR, TPT1, TRA2A, TRA2B, TRAF2, TRAFD1, TRAP1, TRAPPC13, TRAPPC2L, TRAPPC3, TRAPPC5, TRIM25, TRIM28, TRIM32, TRIM47, TRIM72, TRIOBP, TRIP10, TRIP12, TRIP13, TRIP6, TRIR, TRMT1, TRMT10C, TRMT112, TRMT1L, TRMT5, TRMT61B, TRMU, TRRAP, TRUB1, TSC2, TSC22D1, TSEN54, TSFM, TSG101, TSLIG3A, TSLIG3B, TSN, TSR1, TSSC4, TST, TTC27, TTC4, TTI1, TUBA1C, TUBA4A, TUBAL3, TUBB, TUBB2A, TUBB3, TUBB4A, TUBB4B, TUBB6, TUBG1, TUBGCP6, TUFM, TWF1, TWF2, TWNK, TXLNA, TXLNG, TXN, TXN2, TXNDC12, TXNDC17, TXNDC5, TXNL1, TXNRD1, TYMS, U2AF1, U2AF2, U2SURP, UBA1, UBA2, UBA52, UBA6, UBAC2, UBAP2, UBAP2L, UBB, UBE2C, UBE2I, UBE2K, UBE2M, UBE2N, UBE2O, UBE2Q1, UBE2S, UBE2V1, UBE2Z, UBE3A, UBE3C, UBE4B, UBFD1, UBL4A, UBL5, UBLCP1, UBQLN1, UBQLN2, UBQLN4, UBR1, UBR2, UBR3, UBR4, UBR5, UBR7, UBTF, UBXN1, UBXN4, UBXN6, UBXN7, UCHL5, UCK2, UCKL1, UFD1, UFL1, UGDH, UGGT1, UHRF1, UNC45A, UPF1, UQCRC1, UQCRC2, UQCRH, UQCRQ, USE1, USO1, USP10, USP11, USP13, USP14, USP15, USP22, USP38, USP39, USP5, USP7, USP9X, UTP18, UTP4, UXS1, VAC14, VAPA, VARS1, VARS2, VASP, VBP1, VCL, VCP, VCPIP1, VDAC1, VDAC2, VDAC3, VGF, VIRMA, VKORC1, VPS13C, VPS16, VPS18, VPS26A, VPS28, VPS35, VPS36, VPS37B, VPS4B, VPS53, VTA1, VTI1B, VWA8, WASF2, WASHC4, WASHC5, WBP2, WBP4, WDCP, WDHD1, WDR1, WDR11, WDR12, WDR18, WDR26, WDR3, WDR36, WDR5, WDR6, WDR77, WFS1, WIPI2, WRNIP1, WTAP, WWP2, XPNPEP1, XPO5, XRCC1, XRCC4, XRCC5, XRCC6, XRN2, XTBD1, XYLT2, YARS1, YARS2, YBX1, YBX3, YME1L1, YTHDF2, YTHDF3, YWHAB, YWHAE, YWHAG, YWHAH, YWHAQ, YWHAZ, ZC3H15, ZC3H18, ZC3HAV1, ZCCHC17, ZFAND3, ZFAND5, ZFAND6, ZFR, ZNF185, ZNF207, ZNF326, ZNF451, ZNF598, ZNG1F, ZNRD2, ZPR1, ZRANB2, ZW10, ZYX
Column: NIHMS2194827-supplement-Data_S2.xlsx-4_RPN1_inSituXL_protein_ID-Gene

Genes (1352): AARS1, AARSD1, ABCC1, ABCD3, ABCF1, ABHD10, ABHD14B, ACACA, ACACB, ACAD9, ACADM, ACADVL, ACLY, ACOT7, ACOT9, ACSF3, ACSL5, ACTA1, ACTB, ACTG1, ACTN1, ACTN4, ADAM10, ADAM9, ADAR, ADISSP, ADRM1, AFG3L2, AGK, AHCTF1, AHCY, AHNAK, AHSA1, AIFM1, AKAP12, AKAP8L, ALB, ALDH18A1, ALDH1A3, ALDOA, ANP32A, ANP32B, ANP32E, ANXA1, ANXA2, ANXA3, AP1M2, AP2B1, AP3B1, AP3D1, APEH, APIP, APLP2, APOBEC3B, APOBEC3C, ARCN1, ARF3, ARF4, ARG1, ARGLU1, ARHGEF2, ARIH1, ARL1, ARL6IP4, ASCC3, ASNS, ASPH, ATAD3A, ATP1A1, ATP2A2, ATP5F1A, ATP5F1B, ATP5F1C, ATP5F1D, ATP5MF, ATP5MG, ATP5MK, ATP5PB, ATP5PF, ATP5PO, B3GAT3, BAG2, BAG6, BCCIP, BCLAF1, BDH1, BMS1, BOLA2, BOP1, BPTF, BRIX1, BSG, BUB3, BZW1, C11orf98, C1QBP, C1orf35, C2orf69, CACYBP, CAD, CALM1, CALR, CALU, CAND1, CANX, CAP1, CAPN1, CAPN2, CAPNS1, CAPRIN1, CAPZA1, CAPZB, CARHSP1, CASK, CAST, CBX3, CCAR2, CCDC47, CCDC59, CCDC6, CCDC92, CCT2, CCT3, CCT4, CCT5, CCT6A, CCT7, CCT8, CD44, CDC16, CDC37, CDIPT, CDK1, CDK11B, CDK5RAP3, CDK9, CFL1, CHCHD3, CHD4, CHMP1A, CHMP4B, CHP1, CHPF, CIAO1, CIAO2B, CIAPIN1, CISD1, CKAP4, CKAP5, CKB, CLIC1, CLINT1, CLTA, CLTC, CLU, CNBP, CNN2, CNN3, CNOT12, COPA, COPB1, COPB2, COPE, COPG1, COPG2, COPS2, COPS4, COPS6, COQ8A, COQ8B, CORO1C, COX20, COX4I1, COX5B, COX6B1, COX6C, COXFA4, CPD, CPNE1, CPNE3, CPNE7, CPOX, CPS1, CPSF2, CPT1A, CREB1, CRIP1, CRIP2, CRKL, CRTAP, CS, CSDE1, CSE1L, CSNK2A1, CSNK2A2, CSNK2B, CSRP2, CSTB, CSTF1, CTBP2, CTNNA1, CTNNB1, CTNND1, CTPS1, CTR9, CTSD, CTTN, CTU1, CTU2, CUL1, CUTA, CYB5R3, CYC1, DAP3, DARS1, DBN1, DCAF1, DCAF11, DCAF13, DCAF7, DCD, DCK, DCTN1, DCTPP1, DCXR, DDB1, DDB2, DDOST, DDX17, DDX18, DDX21, DDX24, DDX31, DDX39B, DDX3X, DDX41, DDX42, DDX5, DDX56, DHCR24, DHCR7, DHRS4, DHX15, DHX30, DHX32, DHX9, DIAPH1, DIMT1, DKC1, DLAT, DLST, DNAJA1, DNAJA2, DNAJA3, DNAJB1, DNAJB11, DNAJB6, DNAJC10, DNAJC9, DNM2, DNMBP, DNMT1, DNPEP, DNTTIP2, DPM1, DPYSL2, DSC1, DSG1, DSG2, DSP, DSTN, DUS3L, DUSP11, DYNC1H1, DYNC1I2, DYNLL1, DYNLRB1, EARS2, EBNA1BP2, ECH1, EDC4, EEF1A1, EEF1A2, EEF1B2, EEF1D, EEF1G, EEF2, EFTUD2, EGFL7, EIF1AX, EIF2B4, EIF2S1, EIF2S3, EIF3A, EIF3B, EIF3CL, EIF3D, EIF3E, EIF3F, EIF3G, EIF3H, EIF3I, EIF3J, EIF3K, EIF3L, EIF3M, EIF4A1, EIF4A2, EIF4A3, EIF4B, EIF4E, EIF4G1, EIF4G2, EIF5A, EIF5B, EIF6, ELAVL1, ELOB, ELOC, ELP1, ELP3, EMD, ENO1, EPB41L2, EPCAM, EPPK1, EPRS1, ERBIN, ERCC2, ERGIC2, ERH, ERLIN1, ERO1A, ERP29, ERP44, ESRP1, ESYT2, ETF1, ETFA, ETFB, ETHE1, EXD2, EZR, FABP5, FAF2, FAM120A, FAM133B, FAM20B, FANCI, FAR1, FASN, FASTKD4, FASTKD5, FAT1, FAU, FBL, FBXO22, FBXO7, FCF1, FDXR, FGF19, FHL2, FHL3, FIP1L1, FKBP4, FKBP9, FLG2, FLII, FLNA, FLNB, FLOT1, FLOT2, FMR1, FN3K, FN3KRP, FRAS1, FSCN1, FTO, FTSJ3, FUS, FXR1, FXR2, G3BP1, G3BP2, GANAB, GAPDH, GAPVD1, GAR1, GARS1, GART, GCAT, GCLM, GCN1, GEMIN4, GET3, GGCT, GLG1, GLOD4, GLRX, GLRX3, GLUD1, GMPS, GNL1, GNL3, GNPTAB, GOPC, GPC1, GPHN, GPI, GPS1, GRB2, GRSF1, GRWD1, GSDMD, GSN, GSR, GSTO1, GSTP1, GTF3C3, GTPBP4, GTSF1, GYS1, H1-0, H1-10, H1-2, H1-4, H2AC11, H2AX, H2AZ1, H2BC12, H2BC26, H3-3A, H4C1, HACD3, HADHA, HADHB, HARS1, HAT1, HDAC1, HDAC6, HDGFL2, HDHD5, HDLBP, HEATR1, HERC2, HEXB, HEXIM1, HGH1, HLA-A, HLA-C, HLCS, HM13, HMGA1, HMGB1, HMGB2, HMGCL, HNRNPA0, HNRNPA1, HNRNPA2B1, HNRNPA3, HNRNPAB, HNRNPC, HNRNPD, HNRNPDL, HNRNPF, HNRNPH1, HNRNPH2, HNRNPH3, HNRNPK, HNRNPL, HNRNPM, HNRNPR, HNRNPU, HNRNPUL1, HNRNPUL2, HP1BP3, HPRT1, HRNR, HSD17B10, HSD17B12, HSP90AA1, HSP90AB1, HSP90B1, HSPA1A, HSPA4, HSPA5, HSPA8, HSPA9, HSPB1, HSPBP1, HSPD1, HSPE1, HSPH1, HUWE1, IARS1, IARS2, IDH3A, IDH3B, IDH3G, IGF2BP2, IGF2BP3, ILF2, ILF3, IMMT, IMPDH2, INPP5F, INPP5K, INTS4, IPO4, IPO5, IPO7, IPO9, IQGAP1, ITCH, ITGA3, ITGB1, ITGB4, ITPRID2, JMJD6, JUP, KARS1, KEAP1, KHDRBS1, KHDRBS3, KHSRP, KIF5B, KLHL27, KPNA1, KPNA2, KPNA3, KPNA6, KPNB1, KPRP, KRR1, KRT1, KRT10, KRT14, KRT16, KRT17, KRT18, KRT19, KRT2, KRT5, KRT6A, KRT78, KRT8, KRT80, KRT9, LAMC1, LANCL1, LANCL2, LARS1, LARS2, LAS1L, LASP1, LDHA, LDHB, LGALS1, LGALS3BP, LIMA1, LIMK1, LMNA, LMNB1, LMNB2, LPCAT1, LRBA, LRPPRC, LRRC1, LRRC59, LRRFIP1, LSM4, LSM6, LSM8, LSR, LUC7L2, LYAR, LYPLA1, MACROH2A1, MAD2L1, MAGEB2, MAGED2, MAGT1, MAIP1, MALT1, MAP4, MAPK1, MAPK14, MAPK3, MAPRE1, MARS1, MATR3, MBNL1, MBOAT7, MCCC1, MCCC2, MCM2, MCM3, MCM4, MCM5, MCM6, MCM7, MCMBP, MDH2, MDN1, METAP1, METTL13, MICOS13, MID1IP1, MIEF1, MIF, MIS18A, MKI67, MLF2, MMS19, MOV10, MPHOSPH10, MRPL1, MRPL10, MRPL11, MRPL12, MRPL13, MRPL15, MRPL17, MRPL18, MRPL19, MRPL2, MRPL21, MRPL22, MRPL24, MRPL37, MRPL38, MRPL41, MRPL43, MRPL44, MRPL45, MRPL46, MRPL47, MRPL49, MRPL50, MRPL58, MRPS15, MRPS16, MRPS18A, MRPS18B, MRPS2, MRPS22, MRPS23, MRPS25, MRPS26, MRPS27, MRPS30, MRPS5, MRPS7, MRPS9, MSRA, MSRB2, MSRB3, MT-CO2, MT1E, MT2A, MTA2, MTA3, MTAP, MTHFD1, MTHFD1L, MTHFD2, MTO1, MTPN, MTUS1, MVP, MYH9, MYL6, MYO1B, MYO1C, MYO6, MYOF, NACA, NACC1, NAE1, NAMPT, NAP1L1, NAP1L4, NASP, NAT10, NCAPH, NCLN, NCOA4, NCOA5, NDUFA10, NDUFA13, NDUFA5, NDUFA9, NDUFB9, NDUFS1, NDUFS2, NDUFS3, NDUFS7, NDUFV1, NDUFV2, NEDD4L, NEURL4, NFIC, NFKB2, NGDN, NHP2, NIFK, NIPSNAP1, NKAP, NKTR, NMD3, NME1, NME2, NOB1, NOC2L, NOL6, NOL7, NOM1, NONO, NOP16, NOP2, NOP56, NOP58, NOSIP, NPM1, NPM3, NQO1, NR2F2, NRDC, NSA2, NT5DC2, NUBP2, NUCLEOLIN, NUDC, NUDCD1, NUMA1, NUP107, NUP133, NUP153, NUP155, NUP160, NUP188, NUP205, NUP210, NUP214, NUP37, NUP43, NUP85, NUP93, NUP98, NXN, OAT, OGA, OGDH, OGFR, OPA1, OTUB1, OXA1L, P3H1, P4HA1, P4HB, PA2G4, PAAF1, PABPC1, PABPC4, PAF1, PAICS, PAIP1, PARK7, PARP1, PBK, PC, PCBP1, PCBP2, PCCA, PCCB, PCID2, PCMT1, PCNA, PDCD11, PDCD2L, PDCD4, PDCD6, PDCD6IP, PDE12, PDHA1, PDHB, PDIA3, PDIA4, PDIA5, PDIA6, PDLIM5, PDLIM7, PDP1, PDPR, PELO, PEPD, PES1, PFDN2, PFKP, PFN1, PFN2, PGAM5, PGK1, PGRMC1, PHB1, PHB2, PHF5A, PHGDH, PHLDA2, PKM, PKP2, PKP3, PLEC, PLIN3, PLS3, PML, PNISR, PNN, PNPLA6, POLD1, POLR1B, POLR1C, POLR2A, POLR2B, POLR2C, POLR2E, POLRMT, POMP, POP1, PPAT, PPIA, PPIB, PPIG, PPIL4, PPM1G, PPP1CA, PPP1CB, PPP1CC, PPP1R9B, PPP2CA, PPP2R1A, PPP2R2A, PPP2R2D, PPP3CA, PPP3R1, PPP4C, PPP4R1, PPP6C, PPP6R1, PPP6R3, PRDX1, PRDX2, PRDX3, PRDX6, PRKCSH, PRKDC, PRMT1, PRMT5, PRP4K, PRPF19, PRPF40A, PRPF8, PSMA1, PSMA2, PSMA3, PSMA4, PSMA5, PSMA6, PSMA7, PSMB1, PSMB2, PSMB3, PSMB4, PSMB5, PSMB6, PSMB7, PSMB9, PSMC1, PSMC2, PSMC3, PSMC4, PSMC5, PSMC6, PSMD1, PSMD10, PSMD11, PSMD12, PSMD13, PSMD14, PSMD2, PSMD3, PSMD4, PSMD5, PSMD6, PSMD7, PSMD8, PSMD9, PSME1, PSME2, PSME3, PSME4, PSMF1, PSMG1, PTAR1, PTBP1, PTCD2, PTCD3, PTGES2, PTGES3, PTMA, PTMS, PTRH1, PUM1, PXN, PYCR1, PYCR2, PYCR3, RAB13, RABGGTB, RACK1, RAD23B, RAE1, RALY, RAN, RANBP1, RANBP2, RANBP3, RANGAP1, RARS1, RARS2, RBBP4, RBBP6, RBBP7, RBM10, RBM14, RBM22, RBM25, RBM39, RBM4, RBM5, RBMX, RCC2, RCN1, RCN2, REX1BD, RFC3, RFC4, RFC5, RGPD5, RIN1, RNF126, RNH1, RNPS1, RO60, RP9, RPA1, RPA2, RPA3, RPF1, RPF2, RPL10, RPL10A, RPL11, RPL12, RPL13, RPL13A, RPL14, RPL15, RPL17, RPL18, RPL18A, RPL19, RPL21, RPL22, RPL22L1, RPL23, RPL23A, RPL24, RPL26, RPL27, RPL27A, RPL28, RPL29, RPL3, RPL30, RPL31, RPL32, RPL34, RPL35, RPL35A, RPL36, RPL36A, RPL37, RPL37A, RPL38, RPL39, RPL4, RPL5, RPL6, RPL7, RPL7A, RPL7L1, RPL8, RPL9, RPLP0, RPLP1, RPLP2, RPN1, RPN2, RPS10, RPS11, RPS12, RPS13, RPS14, RPS15, RPS15A, RPS16, RPS17, RPS18, RPS19, RPS2, RPS20, RPS21, RPS23, RPS24, RPS25, RPS26, RPS27, RPS27A, RPS28, RPS29, RPS3, RPS3A, RPS4X, RPS5, RPS6, RPS6KA3, RPS7, RPS8, RPS9, RPSA, RPTOR, RRBP1, RRM1, RRP12, RRS1, RSL1D1, RSL24D1, RUVBL1, RUVBL2, S100A4, S100A6, SACK1H, SAFB, SAMHD1, SAP18, SAP30BP, SART1, SART3, SAT1, SCRN1, SDCBP, SDF4, SDHA, SDHB, SEC13, SEC16A, SEC23A, SEC23B, SEC24A, SEC24B, SEC24C, SEC61A1, SEC61B, SEL1L, SELENOF, SELENOH, SELENOM, SELENOO, SENP3, SEPTIN9, SERBP1, SERPINB1, SERPINB12, SERPINB9, SERPINH1, SET, SF1, SF3A1, SF3A3, SF3B1, SF3B2, SF3B3, SF3B4, SFN, SFPQ, SFXN1, SFXN3, SGPL1, SH3GL1, SHMT2, SKP1, SLC16A1, SLC16A3, SLC1A5, SLC25A1, SLC25A10, SLC25A11, SLC25A12, SLC25A13, SLC25A15, SLC25A22, SLC25A24, SLC25A3, SLC25A4, SLC25A5, SLC25A6, SLC3A2, SLC7A5, SLIRP, SMARCA5, SMARCC1, SMURF2, SNRNP200, SNRNP70, SNRPA, SNRPA1, SNRPB, SNRPB2, SNRPC, SNRPD1, SNRPD2, SNRPD3, SNRPE, SNRPF, SNU13, SNW1, SNX3, SNX9, SON, SP1, SPCS2, SPINT1, SPOUT1, SPTAN1, SPTBN1, SPTLC1, SPTLC2, SQOR, SQSTM1, SREK1IP1, SRP14, SRP54, SRP68, SRP72, SRP9, SRRM1, SRRM2, SRSF1, SRSF10, SRSF2, SRSF3, SRSF4, SRSF5, SRSF6, SRSF7, SRSF8, SSB, SSBP1, SSR1, SSR4, SSRP1, ST13, STAT1, STAT3, STIP1, STK24, STOML2, STRAP, STT3A, STT3B, SUCLA2, SUCLG1, SUCLG2, SUGT1, SUMO1, SUPT16H, SURF6, SYNCRIP, TAF15, TAF2, TARDBP, TATDN1, TBCD, TBL3, TCF25, TCP1, TECR, TELO2, TES, TFB2M, TFG, TFRC, THOC3, THRAP3, THUMPD1, TIAL1, TIMM21, TIMM44, TIMM50, TIMP1, TIMP2, TJP1, TK1, TKT, TM9SF3, TMED10, TMED2, TMED4, TMED7, TMED9, TMEM33, TMOD3, TMPO, TMX1, TNPO1, TNRC6A, TOP1, TOR1B, TPD52L2, TPI1, TPM2, TPM3, TPM4, TRA2A, TRA2B, TRAP1, TRIM25, TRIM28, TRIM47, TRIM65, TRIM72, TRIOBP, TRIP13, TRIP6, TRIR, TRMT10C, TRMT1L, TTC27, TTLL12, TUBA1C, TUBA4A, TUBB, TUBB2A, TUBB3, TUBB4A, TUBB6, TUFM, TXN, TXN2, TXNDC12, TXNDC17, TXNDC5, TXNL1, TXNRD1, U2AF1, U2AF2, U2SURP, UBA1, UBA3, UBA6, UBAP2L, UBASH3B, UBE2O, UBE3A, UBL4A, UBR4, UBTF, UCHL5, UGGT1, UHRF1, UHRF2, UNC45A, UPF1, UQCR10, UQCRC1, UQCRC2, UQCRFS1, UQCRH, UQCRQ, USO1, USP10, USP11, USP15, USP5, UTP11, UTP14A, UTP15, UTP18, UTP25, UTP3, UTP4, UTP6, UXS1, VARS1, VCL, VCP, VDAC1, VDAC2, VGF, VWA8, WAPL, WBP4, WDCP, WDR1, WDR12, WDR3, WDR36, WDR43, WDR46, WDR6, WDR74, WDR75, WDTC1, WRNIP1, XPO1, XPOT, XRCC5, XRCC6, XYLT2, YBX1, YME1L1, YWHAB, YWHAE, YWHAG, YWHAH, YWHAQ, YWHAZ, ZC3H18, ZC3HAV1, ZC3HAV1L, ZC3HC1, ZCCHC17, ZFR, ZMYM3, ZMYM4, ZNF326, ZNF512, ZNG1A, ZPR1, ZRANB2, ZYX
Column: NIHMS2194827-supplement-Data_S2.xlsx-5_RPN11_nonXL_vs_WT_nonXL-gene_names

Paper: PMC13580404 (part 2 of 5)
